Paper: PMC2928167
Gene lists read by software from the paper's tables and supplementary files (Rummagene). Names were converted to human gene symbols, whatever the organism studied; row order is not kept.

Column: 1755-8794-3-32-S4.XLS-Sheet1-Additional_file_4_-_Taqman_probe_IDs_of_genes_assessed_by_quantitative_RT-PCR; 1755-8794-3-32.nxml--Gene_Symbol
Caption: pre-optimized by Applied Biosystems. Primer IDs for all genes are provided in Additional file **4**  Additional file 4Taqman probe IDs of genes assessed by quantitative RT-PCR. Applied Biosystems Taqman probe IDs for genes assessed by qRT-PCR  Click here for file
Genes (21): ACTB, ATP5PF, B2M, CAPZB, CD55, CSTB, CUL1, EIF4A2, GAPDH, HMGB1, HPRT1, HSPA1A, NDUFA1, PPP1CB, RAB5C, RPL19, RPL4, RPS18, SLFN13, TBP, TRIM27

Column: 1755-8794-3-32-S6.XLS-Sheet1-Unnamed_2
Caption: dataset was used. A list of the probes used is given in Additional file **6**  Additional file 6Probes used for NEPS genes represented on the Agilent microarray. Probes used for NEPS genes represented on the Agilent microarray  Click here for file
Genes (15): ATP5PF, B2M, CAPZB, CD55, CSTB, EIF4A2, HMGB1, HSPA1A, NDUFA1, PPP1CB, RAB5C, RPL19, RPL4, RPS18, SLFN13

Column: 1755-8794-3-32-S5.XLS-Sheet1-Unnamed_1
Caption: Affymetrix data (GSE10072), Raw CEL files were processed through Affymetrix's Microarray Array Suite (MAS) **5**  Additional file 5Probes used for NEPS genes represented on the Affymetrix U133A microarray. Probes for NEPS genes represented on the Affymetrix U133A microarray  Click here for file
Genes (8): ATP5PF, B2M, CAPZB, HSPA1A, NDUFA1, PPP1CB, RAB5C, RPL4

Column: 1755-8794-3-32-S7.XLS-Sheet1-Additional_file_7_-_Permutation_scores_of_previously_identified_and_NEPS_identified_reference_genes
Caption: that traditional reference genes such as ACTB and GAPDH perform poorly in this regard [6,**7**]  Additional file 7Permutation scores of previously identified and NEPS identified reference genes. Data used in scatter plot shown in Figure 1  Click here for file
Genes (41): ACTB, ARL8B, ATP5PF, B2M, BTF3, CAPZB, CD55, CSTB, CTBP1, CUL1, DIMT1, EIF4A2, ESD, FBXW2, GAPDH, GPBP1, HMGB1, HPRT1, HSPA1A, LUC7L2, NDUFA1, OAZ1, PAPOLA, PGK1, POLR2A, PPIA, PPP1CB, RAB5C, RPL19, RPL30, RPL4, RPLP0, RPS18, SLFN13, SPG21, STAT1, TBP, TFRC, TRIM27, UBQLN1, YAP1
